Gene lists read by software from the paper's tables and supplementary files (Rummagene). Names were converted to human gene symbols, whatever the organism studied; row order is not kept.

Genes (6): ERMAP, GC, ICAM4, MITF, PC, SERPINB3
Column: 41598_2023_Article_34650.nxml--Measures
Caption: Table **3**  Results from different ML algorithmsTime seriesTestPCSCGCBMSCCGLLWMITE

Paper: PMC10195805
